Paper: PMC9837200
Gene lists read by software from the paper's tables and supplementary files (Rummagene). Names were converted to human gene symbols, whatever the organism studied; row order is not kept.

Column: 41598_2022_Article_26969.nxml--Protease_symbol
Caption: 2. In total, 73 were predicted to be active in WMS of participants (Table **1**)  List of all proteases (symbols, accession numbers, and names) predicted by ProteasixADAM10ADAM17ADAMTS4BMP1CAPN1CAPN2CASP1CASP2CASP3CASP6CASP7CASP8CELA1CTRCCTSBCTSDCTSECTSGCTSKCTSLCTSSELANEF10F2FURINGZMAGZMBGZMKGZMMHPNHTRA2KLK14KLK2KLK3KLK4KLK5KLK6LGMNMEP1AMMEMMP1MMP10MMP12MMP13MMP14MMP17MMP2MMP20MMP25MMP3MMP7MMP8MMP9NLNPCSK1PCSK2PCSK4PCSK5PCSK6PCSK7PGA3PGCPITRM1PLGPRSS3PRTN3ST14THOP1TMPRSS11DTMPRSS11ETMPRSS15TMPRSS6TMPRSS7
Genes (73): ADAM10, ADAM17, ADAMTS4, BMP1, CAPN1, CAPN2, CASP1, CASP2, CASP3, CASP6, CASP7, CASP8, CELA1, CTRC, CTSB, CTSD, CTSE, CTSG, CTSK, CTSL, CTSS, ELANE, F10, F2, FURIN, GZMA, GZMB, GZMK, GZMM, HPN, HTRA2, KLK14, KLK2, KLK3, KLK4, KLK5, KLK6, LGMN, MEP1A, MME, MMP1, MMP10, MMP12, MMP13, MMP14, MMP17, MMP2, MMP20, MMP25, MMP3, MMP7, MMP8, MMP9, NLN, PCSK1, PCSK2, PCSK4, PCSK5, PCSK6, PCSK7, PGA3, PGC, PITRM1, PLG, PRSS3, PRTN3, ST14, THOP1, TMPRSS11D, TMPRSS11E, TMPRSS15, TMPRSS6, TMPRSS7
